Paper: PMC12403584 (part 8 of 9)
Gene lists read by software from the paper's tables and supplementary files (Rummagene). Names were converted to human gene symbols, whatever the organism studied; row order is not kept.

Column: 12915_2025_2390_MOESM31_ESM.xlsx-Young_vs_Embryonic-Unnamed_1
Genes (1899): MRPL10, ZNF395, WLS, UBTF, THOC1, ENSA, APCDD1, BTAF1, YWHAB, AKIP1, ORMDL1, DBNL, CAPN15, ATP6V1B2, PRXL2B, APC, RBM41, HBS1L, SCNM1, FBXW11, DHX34, RGMA, TMA16, ZNF711, NOC2L, GTF2H3, NDUFS4, TRIP12, TSPYL2, ATF6B, CEP19, TBX15, NEDD1, KIFBP, PPARG, ACOX3, BCL2, PIK3R2, RNF185, GASK1B, EXOC1, WDR83OS, ABCD3, MPDZ, ADD1, HAUS6, TMEM123, GMPPB, BPTF, CDAN1, THUMPD2, BUD23, GATC, CXCL12, ZEB2, PIK3C3, DYNC1I2, QSOX2, PPP1R14B, DZIP1, TMEM109, BET1L, GNB1, ARHGEF26, TGFB1I1, PPIE, PES1, PIAS2, HSF2, MPHOSPH10, ATP5F1C, SLC25A20, GDF10, CIBAR1, DUSP22, ACADSB, ZNF207, SRP19, ZFAND1, EFL1, ISG20L2, NCSTN, TBC1D23, ETFDH, PSMD9, CYRIB, CCDC14, SNTB1, MOB1A, GID8, BDH2, ADAMTS7, ENTPD7, PRRG1, MRPS35, NEO1, SUPT20H, SIDT2, CAT, UGP2, CRKL, RBM15B, RNASEK, SNTB2, GPALPP1, OTULIN, CREB5, PRKACB, ARL16, TRIM24, RGS12, LRIG1, ELP5, TIPRL, SLC35E2B, MGAT1, ISOC2, CDK2AP1, SC5D, NRP2, SUZ12, TRIM4, NECAP2, INTS2, UNC45A, BTBD19, SOCS6, ABRAXAS1, KPNA5, ZNF862, ARL5A, DENND5A, SUPT16H, NAE1, FBXO3, PSMB4, ANKRD29, ZDHHC14, CCN4, SMIM13, SCAMP1, OTUD6B, MAVS, SLC25A12, SMAD2, RBPJ, IST1, SREBF2, RPRD1B, ZMYM4, TIMM21, XPO7, MRM2, SRM, RUNX1T1, ADAMTS3, TCEA2, SF1, MDN1, BUD13, ACO1, DHDH, TMEM268, DDB1, RNF8, ZC3H4, MRTFB, GGTA1, PIGU, COMMD2, PRPF4, DMAC2L, HLTF, EIF2AK4, UBP1, FAM50A, TMEM219, PRDM5, MEX3D, KEAP1, BARD1, SRSF5, ELAC1, RBSN, HK1, ARFGAP2, TGDS, SALL2, TCFL5, WWC2, ZNF75D, GOLM1, SELENON, YKT6, MTMR4, DPY19L3, MTHFD1, WSB1, KANK1, ADIPOR1, SRRM1, DDR1, PDCD6IP, AGA, BCLAF1, TAF2, ARF3, MAPK8IP3, MAF, ITGA9, PCGF3, ZNF148, SAP130, FLRT1, SDCBP, OLFM1, OSBPL1A, SPAG7, SNRNP70, LAMTOR5, AFG3L2, TTC4, ADAMTS12, FAN1, FAM20B, CCDC25, RXRB, HOXC4, XPO6, ANGPTL1, GDI1, LRFN5, TBX18, LIN7C, GLYR1, ARRDC4, LTV1, DNAJC14, KLHDC2, SLC25A30, KAT6B, GPATCH2L, ATP2B4, AIFM2, ADGRL1, MRPL27, ADGRG2, MRPS26, RINT1, TCF7L2, PRPF8, QDPR, NRG4, ABTB1, PELI2, NOB1, PRXL2A, KIF5C, RBM39, SRBD1, ST3GAL2, MED6, DYNLT2B, OLFML2A, ZNF581, SLC25A6, SCAMP2, DDX50, VPS41, VPS52, TRPS1, ERCC6L2, ATXN7, TMEM102, MICOS10, USE1, EMC9, CEP85, TEC, PDZRN3, GART, MTPAP, NRDE2, ALG9, PSMD3, AP3M1, VPS4A, TYW1, GNB5, PIP4K2B, EFTUD2, IMMP1L, VPS39, PARP2, BLOC1S2, MASP1, PDCL3, ATR, SHC1, TMEM44, EMC2, ZNF277, CASC3, PRRC2A, NUP85, ANAPC4, SMARCD3, HIP1, URI1, TLE3, ANKRD39, FARP1, TMX2, MAZ, NTPCR, CCNT2, MIA, LAMA4, EPC2, MARCHF7, PIGF, PTGR2, MNAT1, INTS14, SERTAD4, ING1, KIF7, IL4I1, MAN2A2, ERLIN2, USP30, MRPL32, HSDL1, TMEM150C, ASPN, LDLRAD3, CTDSPL, FMNL2, IREB2, RWDD3, SSH1, TSTD2, PSMD4, CIAO2B, CPE, ERGIC2, ZNF318, PISD, RNASEH1, SEPTIN11, ETFA, LTA4H, GGA2, VPS26B, AGK, NFYC, OTUD3, RNF111, NSD1, ZNF568, USP4, PACSIN3, SLC5A3, SLC35A1, LTBP3, ZNF81, USP47, LSMEM1, FMR1, TBC1D7, MCCC2, USP33, SLC1A4, SEM1, DTD1, FGFRL1, ADAMTS18, GPATCH4, ASAH1, CAND1, DENND6A, RBM22, PEX26, RBM17, KLHL13, GSTM3, TXNDC11, DNTTIP1, ADAMTS15, TWIST1, TTC27, UBE3A, NOLC1, PCYT1A, UROD, ATP8B4, HNRNPD, STIM2, NXPE3, CYP51A1, TAX1BP1, DDX20, MEF2C, BAG6, COIL, FAM204A, EMID1, FRA10AC1, DNPEP, BAG1, LSM14B, SMARCA2, SERHL2, CNTRL, FAF2, NPEPPS, MCRS1, COMTD1, RAB3GAP1, ACADL, BMPER, ACLY, RHBDL1, MYO9B, KDM5C, CDADC1, ING3, AKR7A2, CGGBP1, WRAP73, POFUT1, SMAD1, CHD1, COQ2, EPS15L1, CITED1, SRGAP2, CDKL5, NCOA4, SLC7A6, OGFR, TMEM258, FZR1, ALDH9A1, ANAPC5, STYX, LGI4, ZNF644, SBF2, LOXL2, CTNND1, PPP1R7, PRPF40B, OGFOD3, HDAC3, CDC27, CACHD1, NUS1, ZNF146, TMEM181, ZDHHC6, ABHD14A, CSNK2B, ZNF169, BCAT2, CITED2, LAS1L, PHF14, DVL2, DIABLO, ACER3, MRPS28, NOP14, TRDMT1, FZD4, ELOVL1, SOCS4, DISP1, ADAMTS19, SCAND1, BTBD10, SNRPN, FAM171B, CANX, UBE2G2, CCNQ, HNRNPM, DHX33, MCRIP1, MTMR2, CRB1, TTC7B, TRIM56, HADHB, AEBP2, LRRN3, PRR14L, SRPX, MAPK1IP1L, ZFP90, DDX19A, TM9SF1, USP5, NOL11, CRLF3, SEPTIN8, FAM120B, SUPT3H, PLEKHA5, API5, CSE1L, TXLNA, SLAIN1, COQ9, CBL, SRPX2, PPP2R5D, SETD5, PPIP5K2, NSMCE3, SNAP29, POMGNT1, DDR2, ATP5F1B, LEO1, RFXANK, RAB11B, RARA, FEZ2, KHSRP, ZNF322, RBFA, DAG1, BBS2, CD99L2, AP2B1, PXN, RPP30, ZBTB33, RIOX2, GGCT, ZNF143, TMEM121, WDR26, ZFYVE9, COG7, TMTC3, PDPR, ZNF22, PRRC2B, CSDE1, PMS1, MRPL47, STX16, RARB, DAZAP1, TNKS2, TULP3, MBOAT7, CRYZ, AP3B1, SNAPC3, PBRM1, RCOR1, PSMD11, CAPN1, EHMT2, PDIA5, DLGAP4, NSDHL, RAF1, SAMTOR, ATP5MC2, RAB28, ZBTB41, ZNF281, LSM12, GTPBP3, CSNK1G2, OBSL1, VPS28, MED17, RNF215, VRK2, GCSH, CROT, UGGT2, SDAD1, CASP3, TOMM40, ALYREF, EPS8, SLC25A51, CNKSR3, HDAC6, DCLK1, ZFP64, COX6B1, MICU2, ACCS, KLHL18, FEM1B, NUP214, RELL1, ANTXR1, CCAR2, USP48, MARCHF5, NDUFB1, OARD1, RIF1, MAN1A2, EIF4ENIF1, STRN3, MICU3, DDX17, BORCS7, KIF5B, MRPL20, TASOR, UPF1, BMPR1A, CSK, CDC34, TPK1, CCDC88A, ZNF605, MRPL9, TDRD12, PRDM11, SPART, PITX2, ZNF572, TMUB1, EMILIN2, NCK2, CCDC150, SIPA1L1, EPRS1, KCTD15, CCDC59, RNF38, EBP, ARHGEF9, VHL, SFXN4, DHX9, ASB3, RPRD1A, HOMER1, HCFC1, RTF2, TMOD2, CHCHD6, ATXN7L3, PRMT3, SGTA, KBTBD11, HAS1, SYNCRIP, NECTIN3, OSR2, WDR48, METRN, HYI, ANKIB1, GNB1L, NUP93, ATP5PO, ATP5MG, KHNYN, RHOT1, VPS26C, DPF2, MTCL2, SLC39A9, PRKAR1A, PITRM1, CAND2, HMGCL, AP1G1, KCTD5, PAMR1, NGRN, GUCY1A2, DHX57, HMG20A, JARID2, HECW2, NDUFV3, SNIP1, VGLL3, IQSEC1, LAMTOR3, POLR1H, BOC, YIPF6, COL21A1, TP53BP1, MANEAL, PHETA2, ATP5F1D, RBCK1, ELP3, CDYL, GCC2, ACIN1, TMEM237, B4GALT5, SSBP3, PIBF1, NPR1, MRPS23, ATP5PD, ACAA2, SLC27A3, WDR3, STK16, ORMDL3, GPKOW, PLEKHA8, SGCE, COPG2, RPF2, SON, PTPRF, NUP107, FTSJ1, NAF1, AGBL4, RPL26L1, CSPG5, VASP, KRIT1, MTHFD1L, FKBP15, DNAH10, ENTPD5, PGM2, RXFP2, ZNF624, PDE1C, CELF1, SPPL2B, NUCKS1, POLDIP3, IL17RD, GNE, DGCR6L, HACD2, ZNF106, USP28, SMN1, METTL6, TRA2A, PRPF31, HINT3, SREK1, DAXX, ZNF24, GORAB, SEMA3D, CLTC, BECN1, SLC9D1, ZC3H14, MFN1, TSPAN5, GOLT1B, CENPV, PPT2, RAB11FIP3, TGFBR3, RILPL1, RNMT, DFFA, ZNF567, ZMYM1, GFRA2, SEPTIN9, IWS1, ADPRS, PRR3, NBEA, PACS2, MCCC1, TOR3A, CMTM3, TBC1D14, TRIM52, AIFM1, GCNT1, SEC14L1, ODC1, SZRD1, ZNF853, PAN2, TRNT1, CISD1, WIPI1, PLA2G12A, BLCAP, MRPS9, PI4KB, NAP1L4, RECQL, MOXD1, HIPK2, CCDC62, HNRNPUL1, ZNF362, FER, ZMYM3, CIRBP, SEPTIN7, OXNAD1, OXSR1, PEX13, ZNF704, FARSA, KIAA0408, MRPS5, WIPF2, CHTOP, NDUFB10, SEMA6D, CNTLN, RAB22A, CSTF3, PMPCB, SS18, CTNNB1, TSLIG1, VMA21, PKNOX1, HEATR5B, ROR2, HAX1, CHCHD3, ZNF300, CNOT9, EXO5, KLHDC10, GTPBP4, MYSM1, USP11, COMMD8, SEPHS1, CEBPZ, TTC13, BAZ2A, POGLUT1, LDB1, METAP1D, PDCL, RACK1, ATIC, TCF12, GFUS, PHF21A, HMGXB4, DCAF10, STEAP1, DNMT1, PAFAH1B2, KLHL22, CHMP7, CMC1, STX17, VPS51, ALG11, MED29, DDX39B, GNAI2, MTHFR, PSMD14, FIP1L1, INKA1, VPS50, KIF3A, TSR3, MRPS6, TGFBR1, PFDN6, ADO, ENPP2, KDM2A, SENP2, LDHB, SEC24C, HSD17B7, MOGS, VPS25, SMTNL2, TEAD1, CARNMT1, ITPKB, MBTPS2, TMCC1, NDUFAF7, TK2, MRPL39, WDR11, TTC21B, ATF2, UBE2Q1, BPNT1, RAB40B, RPF1, ADAT2, VPS13B, PEF1, HSPA14, ZNF248, TRAP1, BIVM, SCAMP4, NRDC, FAXC, MIER3, EEF1AKMT2, ANAPC16, GHITM, TMEM260, PLEKHH2, FAR1, MSL1, CPNE5, MEPCE, SMAP2, ZW10, FUBP1, BICC1, KIF26A, CIAO2A, GOSR2, TUSC2, IFT46, SCUBE1, RAB4A, NDRG3, CIC, RETREG3, ST3GAL1, CPM, CASP2, ACAD8, SPECC1L, ATG2B, DHX36, SDHC, BMP4, ZNF503, PPM1G, PPP2R1B, HP1BP3, PPP2R1A, MRS2, BRD7, ZNF135, KMT5B, NCOA5, CNOT7, DNAJC11, MED23, MRPL16, ATP9A, SVEP1, MAGEF1, TET1, XTBD1, TAB1, ATP5MC1, DPT, GAR1, AP1AR, RFLNA, ZNF513, MBNL3, HEATR3, NCS1, TMX4, SLC35A2, GFPT1, BUB3, MACROH2A1, HIBADH, COPA, IMMT, PLA2G4A, TCF7L1, AGRN, ARID1A, DKC1, PLPPR3, NCOA1, LRRCC1, IFT74, FOXRED2, NR2F6, ZEB1, ZNF511, LRPPRC, ABCC9, STXBP4, USP46, PNN, COL18A1, TLE2, RYK, TBC1D10B, RNF170, CD47, EYA3, NISCH, BTBD7, CYB5A, NEK9, DDX24, EGFLAM, HSF2BP, ATP23, GSKIP, GFM2, RHOU, CSRNP2, ZNF652, ZNF518B, SFPQ, RIMKLB, CRLS1, MTMR9, GXYLT2, AKAP11, TDP2, MESD, NDUFAF1, RXRA, ZBTB37, COG4, MYH10, HEATR1, SLC36A4, TANK, POLR2A, REPS1, RAP2C, ZNF397, IDH1, RAD23B, HOXC8, GPR107, ALDH1A3, XPO5, KATNA1, TERF2IP, CWC25, KLHL23, PTAR1, KLHL42, TMEM230, PAK1IP1, WASF2, GTF3C2, TOPBP1, UBE2L3, IDH3B, MKRN2, NNT, HERC1, SCARF2, INPP5F, EPC1, TMEM42, ACTR8, WBP11, ABRAXAS2, WIZ, SRSF4, GPRASP1, XRCC5, MYBBP1A, CCDC97, YLPM1, VAMP3, ANGPTL2, FAM174A, MED27, APOO, ACTR6, CARS2, GLG1, TBC1D1, TMEM204, LIMA1, RNF40, U2SURP, DROSHA, SYNJ2BP, MAP4, ZNF283, ACSL3, NUFIP1, MRPS30, NOP58, FAM120C, EXOC7, GTF3C4, TIMP1, VPS4B, TNMD, UNK, DHX30, MRPL24, HAUS8, OPHN1, BICRA, UBE2Z, CTDSP1, ATP5MC3, ZBTB35, ATPAF1, MBTD1, DNER, MAPK8IP1, CTNNBL1, ASAP3, ARMC8, CASP8AP2, TRNAU1AP, FGF7, ELMOD3, KIAA0586, SMARCAD1, HMCES, DCUN1D2, FARP2, AMMECR1L, TSG101, HYOU1, UBA2, CCZ1, KPNB1, TAF7, RAD17, PURG, BCAP31, BNIP1, MPRIP, TNPO2, ARHGEF17, METTL14, DCHS2, SS18L2, PSMG1, CEP63, RNF11, ARHGAP5, VIRMA, UBE2M, TAOK2, NSFL1C, CENPQ, KDM5A, ERICH2, LIN7B, GMDS, CDK10, POGZ, ZNF32, SPOP, ELP2, THRAP3, DNAJC7, DDI2, CRTAP, HUNK, RHOJ, PHF10, CUL4A, WTIP, UFSP2, KANSL3, PRPS1, SEPTIN6, KCTD2, PDRG1, WDR41, LRRC41, ZNF280D, RNF139, NSUN2, GTF3C3, MATR3, ITFG1, SETDB1, BGN, ABHD11, LRIG3, ZSCAN12, AZI2, ZNF536, FBXO45, ITGA11, ZC3H8, CCSER1, ZNF8, EMX2, FGF18, ECE1, SH3GL1, IFT54, TRIM2, DPP8, NAV1, GUF1, APPBP2, RALA, TWNK, CSNK2A1, QSER1, NIPSNAP2, ATXN10, MOCS2, SMC6, IRF2BP1, TM9SF4, SUDS3, TRAF6, EGFR, RBBP8, PHF20, ARHGAP20, ZBED5, DIMT1, MEAF6, PCBP1, SGSH, CHD8, AASDHPPT, TGS1, RNF10, SLC25A27, RIOK2, NOAZFP, DSN1, MRPS31, WDR12, ADAM19, TSN, LIMS1, HS2ST1, MUS81, AHR, PRDX3, KLHL20, PANK3, THAP12, CEP44, PTCD3, TRAPPC2, MTIF2, AGO1, CPSF7, IL11RA, DCTD, CCDC43, TRIB2, PGBD1, CEBPA, EMP2, GPR27, KAT14, SMIM11, ZMYND8, GALT, RCBTB1, RABGAP1, MED24, GOLPH3L, SENP7, PDZD2, KDM5B, VDAC2, ZBTB12, TXNDC5, RCC1L, DPYSL3, SNX6, TEX261, SSX2IP, PMPCA, TMEM167A, PCSK5, INIP, MTX3, LGR4, TLE5, HDGFL2, MAP3K1, XRCC6, NR4A2, PPP4R3B, COQ6, AAMP, EBF1, LOXL1, CUL2, PRKCI, TXN2, RNF168, ATP6V1F, KIFAP3, RNF146, CDK7, EDN3, KIF2A, MTF2, BRD8, MGRN1, CREB3, GPN1, TRIM37, YBEY, NFATC4, NINJ1, DYNC1LI2, NXT2, DHX38, ATP5PB, POM121C, USP22, PHC1, HTATSF1, TSLIG3B, YTHDC2, EXT2, SMPD4, KLHL12, DCP2, MRPL1, TUBB, NUP54, IFT57, BOLA1, ALG14, ADAMTSL1, TIAL1, PPP1R21, NFE2L3, ARHGAP35, ECHDC1, H6PD, TERF2, TBC1D24, GLMN, XYLT2, ADAMTS14, CCDC149, CDCA7L, CABIN1, B4GALT2, PARP16, PRMT2, MAPKAPK5, ZBED1, ITGA4, CENPP, TIMM29, RIC8A, TOGARAM1, FYN, TMTC4, NME6, HSD17B8, ASPH, SEC23IP, RASA1, CREB3L2, MTRR, TRMT13, SEMA7A, TRIM68, ZC3H13, GET1, MIS18BP1, DPY19L4, ARRB1, RIPOR3, KCNA6, PWP1, USP10, ZC3HC1, XPO1, ARL2BP, NOL10, RFX7, TFCP2, ZNF667, KLHL27, RFXAP, KLHL28, GNS, LZIC, SLC4A1AP, TADA2A, CNOT6L, FHIP2A, STK39, GOSR1, CASK, COPB2, LBH, ORC3, ZFP62, PRRX1, NCBP1, ZC3H7A, ZNF25, RING1, ZNF462, KCTD16, EWSR1, SF3A1, PCNX4, PLIN2, COQ3, USP39, IFT122, RFK, TATDN1, MRPS27, ZDHHC24, CWC27, ALDH7A1, ZDHHC17, TCERG1, STK25, PLD2, ZNF292, CDC42EP3, SFXN3, LIMD1, MPHOSPH9, INTS7, RAB2B, RAB34, DCAF7, EDRF1, DELE1, SNRNP200, LRRN2, MRE11, PIGG, CCDC12, MTA2, NUP133, VPS33B, CEP68, HSD11B1L, NDUFB3, UFL1, RALGAPB, TOP2B, DNAAF10, EDEM3, ZNF512B, FGF13, ARHGDIA, MRPL19, RBBP6, COMMD1, SRPK1, RBM18, PACS1, ATP5MK, POGK, HS6ST1, ORC4, NKTR, TBCK, TRPC1, HSDL2, HOMER2, TADA1, MSH2, PPWD1, WDHD1, RHOBTB3, SUCO, ACO2, LRIG2, ANKRD44, GNPDA2, M6PR, SEC31A, ATP2C1, DGCR2, LFNG, TAF9, B3GLCT, VTA1, PPCS, TGFB2, TRIQK, ILK, NF1, CIZ1, RBMS2, SMARCAL1, CRYBG3, DZIP3, HES6, ATP5F1A, ATP2B1, VCL, PPP2R2A, PIAS3, GALNT2, CLINT1, APH1B, COPS3, LPP, SOCS7, RXYLT1, ATP5MF, CPSF6, TMEM80, FGF10, BABAM1, KAT6A, MRPL13, YME1L1, PDCD11, VOPP1, VPS33A, FAM114A1, TMEM175, PKIA, TGIF2, CCDC127, DENND2A, BCL9, NUP155, ZNF260, ADNP2, ZNF451, CRTC3, DEAF1, ZNF827, FARSB, REPS2, SERTAD2, CHMP1B, FAH, NUDT3, SPOCK1, PARP8, NCKAP5, FGFR1OP2, TMEM184C, ANGEL2, MFN2, DYNLT1, FLNB, PKN1, STX10, TIMM9, TBC1D16, KLHL36, EPB41L2, UNC119B, TARDBP, DYNC1LI1, CRPPA, CAPRIN2, PRKRIP1, TCP11L1, IFT43, ASIC3, TWF2, PIP5K1A, RPE, PARL, BTRC, TLK1, APP, DHX29, CAMK2D, LRP1B, ACTR2, SHROOM1, SMC3, CBR4, COPRS, MTREX, THBS3, B3GAT3, POLR3B, LMNTD1, MTG2, KDM2B, MDM4, ARF4, HEATR6, NTAQ1, ZNF518A, PAPSS1, FBXO25, FCGRT, SPRED1, ATP6V1D, GRHPR, ZNF618, CIAO1, GFRA3, KIT, MOB1B, PAX1, FOXK2, U2AF2, BCCIP, GALNT17, SPG21, CPSF2, QSOX1, RANBP6, RPA1, NELFB, PER3, PWWP2A, WDR82, PSME3, KDM4A, MEGF8, DNAJB2, ANKRD40, VWA5A, PRTFDC1, FAM135A, SLC2A10, USP16, FBRSL1, TMEM168, TBCB, DCUN1D1, TAF1B, PDS5B, CASD1, PLXND1, EIF4EBP2, NAT10, FOXJ3, PTCH1, ODF2, MARK1, LSM8, TRMT10A, DOK6, PPOX, TAB2, PSMD13, NUBP1, COL13A1, CEMIP2, DHFR, DMAC2, SPPL2A, ZMAT5, JMY, ZNF316, RBM12, CTCF, NSD3, PIAS4, DDX52, TRERF1, ASH2L, SH3PXD2A, ABCF1, PPM1K, GET4, PUS7, EMSY, TLN1, DCAF12, PLCG1, GRPEL2, SLC25A43, DCTN4, SLAIN2, EMD, YEATS2, IRAK1BP1, HOXA5, TRIO, PYGO1, NDUFA9, ACVRL1, TAF15, EN1, AMFR, RTEL1, PECR, RASSF8, RIPOR2, TSPAN9, ZNF280C, TPRG1L, RBM26, LARP7, CACNA1A, CERS4, SMARCA5, NANP, SLC2A4RG, CHURC1, RBM12B, TMEM150A, RAB8B, SNX12, DNAJC18, STX12, EXOSC10, CHSY1, MCM3AP, NHERF2, POP4, THAP2, RNPS1, SCCPDH, CAAP1, OLA1, PSMD1, DYNLT3, RHOBTB1, DRAP1, EAF1, ARL5B, ADAM23, PRICKLE1, NAAA, NCBP3, THBS4, UBA3, FUNDC1, DDX6, SRSF1, PRPF40A, STXBP1, SEMA3G, RPAP3, NRBP2, RAD51D, UTP20, SEMA3F, CKAP5, MED1, DCP1A, CS, SCFD1, CMAS, GRK3, WRNIP1, AAGAB, FGD5, GNPTAB, PSMG2, LHFPL2, PPP1R10, ALG10, HDGFL3, RARS2, MSANTD2, PTS, DYNLL2, SNX19, PCGF1, B4GALT1, ZFYVE16, RALB, TTF1, NBR1, LUC7L, ARHGAP31, TCF20, ARHGAP26, ITGA2, CCDC66, MTCL3, TOMM70, PRR13, PPP3CB, RAB5B, DTX3, UBA6, PREPL, ZNF629, ARHGEF40, DIPK1B, SMIM19, BCL2L13, HACL1, CSPG4, MTIF3, PRMT9, LACC1, PIKFYVE, PJA2, NUP88, MTA3, IBTK, MRI1, DCAF5, B3GALNT2, MRPS18A, IPO8, TJAP1, TIMP4, USP45, GOLGA7, B3GALNT1, SDHA, AKT2, AGPS, ZNF445, MGAT4B, COG6, DDX42, TADA3, RAD54L2, MRAS, SLC35B1, CEP170, LANCL1, DLG5, COL6A6, CAMTA1, PRKACA, DIS3L, MAPK9, TLK2, ARHGEF6, CUEDC1, GTF3C5, KIAA0753, ZNF354A, COPB1, OXR1, STBD1, EIF4H, GLI4, CCDC134, GATAD1, AARSD1, SRGAP1, EXOSC8, VCP, WDR77, SAMD14, MAP4K4, PPP1R12C, CPNE3, ADNP, RBM4, FAIM, SRGAP3, ZNF33B, ADAMTSL4, ZFP69B, CUL4B, DIP2B, HDHD2, ZKSCAN1, DCAF1, ATRX, SNAP23, ILF3, GPN3, FHDC1, SAFB, PDGFD, PHF2, PABPC4, TTLL12, DLG1, CAB39L, CTDSPL2, PHB1, ZNF713, CD82, CCNY, MTAP, EIF4A3, SRP68, CIAPIN1, RNF5, MAP4K3, PGAP2

Column: 12915_2025_2390_MOESM31_ESM.xlsx-Young_vs_Embryonic-Unnamed_3
Genes (1162): WNK3, LRWD1, EIF3K, PVALB, CLEC11A, EIF1B, PRKAR1B, NGF, LUM, NUDT15, SIGIRR, AK6, GAL3ST4, NAA10, HTR2A, NPDC1, MRPS2, PPP2CA, SEZ6L2, COL4A1, COMMD6, C1QTNF6, NDUFA10, LMAN1, TARBP2, GTF2F1, ERI3, HEBP1, PFDN2, PRAF2, HSD17B10, IFI44, LZTFL1, VEPH1, TEX15, MSL3, TMED4, KLHDC3, LINGO1, TLCD2, DCTPP1, MPZL1, YARS1, BLOC1S1, PTGS2, CISH, SERTAD3, KMT5C, EIF5A2, HOXA10, TMED7, GALNS, FAM216A, SERPINI1, TRAPPC3, RRP12, RNASE1, REL, TMEM115, NUP50, CCHCR1, EIF2B1, ENPEP, MRPS15, HSPB6, SSR3, DCC, ATF7IP2, MMP16, POLR3F, MOK, P3H3, CEMIP, ETFB, DCAKD, FJX1, ENY2, SEMA5B, LPCAT1, TIMM8B, CARS1, TCEAL7, TSC22D2, EPHA3, CDC37, SEMA5A, MAP3K11, NSD2, BSG, TOPORS, TRPM4, POLR2L, ST8SIA2, SNRNP35, COL23A1, PFDN5, IFRD1, SCG5, KLF12, HSD17B2, POLD2, PRRC1, UGT3A2, TMEM59, VEZF1, CEP41, MYL3, SNF8, ROBO2, OLFML3, CCNG1, ARSG, FAU, SLC2A1, UBL5, AKT1S1, P4HA1, BID, IARS1, UBA52, SHISA4, PLXNC1, AMPD2, NOTCH2, GAS1, HMOX2, CACNA1C, ACP1, DCTN5, TRIP6, RBFOX1, RPLP2, TMEM176B, FAT1, F2R, EPHA4, NRAS, MPST, ABCD4, CLDND1, EIF3H, HMBS, RPGRIP1L, CAPZA2, FNDC4, GNL3, WDR6, SHROOM4, ZWINT, L3MBTL3, PSAT1, TICAM1, MAPK7, YJU2B, CNTN4, AKIRIN1, KAT8, PCDH17, TSC22D1, AIF1L, RPL38, MDGA2, ELOB, KALRN, B3GALT1, TIMMDC1, PDLIM7, DIXDC1, EHD1, NIPA2, SLITRK5, PIP5K1C, POMT1, UBE2T, DNAJC9, IFT20, SEC61A1, DPP3, DAAM1, DESI1, AXIN2, PNMA2, EDF1, BMP1, PCOLCE, NAV2, XBP1, RHEB, DUSP4, PPP1CB, HILPDA, TCF7, DES, HSCB, BEX4, SDE2, PNRC2, P3H1, RPS25, GFRA2, NTHL1, HOXB2, ZYX, CLDN11, MOAP1, IRF1, SEMA3C, NEFH, SLC18B1, SNRNP25, THOC6, BEST1, SEMA4A, PIGS, ADPRM, TMEM164, ZRANB2, CAD, TMEM141, THSD7A, POLR1C, CALD1, DBF4, COL9A3, MAP9, PPIF, RPL34, HMGB3, BCL2L12, SMIM1, CDK1, MPV17, NRN1, COPE, TBC1D13, ANP32B, FN1, LY6H, MAT2B, MRPL42, ERGIC3, FAHD1, TMEM8B, SKIC8, CLCC1, LRRC4C, NOL12, HYCC1, SYS1, WNT2, RDH10, LRRC27, SLC25A39, TMEM59L, TM2D3, MMADHC, GABARAP, FAM50B, CDCA4, BAD, DAB1, CDCA7, CHPF, FASTKD4, AGTR2, GRPEL1, FGF14, CCDC106, MRPS33, ASTN2, PCLAF, PMS2, EPN1, NUDC, NTMT1, CD81, SLC24A5, ATOSB, HARS1, IFT27, CENPF, CLTA, TARS3, STMN2, RNF214, SOX12, TFE3, PMF1, SFR1, PODXL2, ENO1, TMEM126A, SRP9, PLOD3, CALB2, MVK, SNRNP27, DNAJC12, STOML1, SAP18, TMEM18, SMPD1, TKT, EFNA2, ASNSD1, TFPI, NDUFAF2, HEG1, IRF3, PBX3, RTCB, SPOUT1, SERINC2, MCTS1, ARHGEF25, TRO, NAA25, CCNB1, LSM10, NRGN, NAA38, BBIP1, CCDC86, COL4A5, CEBPZOS, SLC35B2, OAZ1, PKM, SLC25A44, NDUFA2, ENTPD2, AHCY, CRELD2, NUCB2, ENC1, SPP1, SOWAHC, ENTREP3, TTI2, HAT1, MYL6B, BRI3, ARHGDIB, ARID5B, NR6A1, C1D, MPPE1, CCER2, TIAM2, DCAF13, MLST8, SF3A3, JPT2, DPAGT1, L1TD1, PTBP1, ARL3, PTP4A2, BBOF1, RTN4, TMED1, ORMDL2, PKIG, NRP1, HIGD1A, SLC61A1, TOP1, SSR4, SLC1A3, LYPLA2, GGH, S100A9, PARM1, C1QTNF12, PAPSS2, CRYL1, ITM2C, ISOC1, SHMT2, NTNG1, HENMT1, UBXN8, AMOTL2, RBM15, POLR2I, TMEM200A, TARS1, PSMD7, LRP3, RPL36AL, ARL2, FLAD1, MTRF1L, ITGA8, UBE2A, NFKBID, SPRY2, SMOX, MRGBP, RPL30, METTL5, NXT1, ETS2, TMEM64, SYCE2, CCL2, MOV10, EDIL3, KCNK2, METAP2, RAB6B, ADAMTS20, GALNT16, HDAC9, TMEM25, DMWD, TOP2A, PDXK, IVNS1ABP, PRKG1, PSMG3, THUMPD3, COL3A1, LYPD6, RHNO1, NKIRAS2, KCNJ8, RCCD1, ERAL1, SIVA1, NDUFB9, GEMIN7, ARPP19, XKR8, HOXC6, ARGLU1, SMTN, BAP1, PLK3, MRPL12, YWHAG, ADCK2, ERC2, SMG9, SRGN, BEX1, SIM1, GMPPA, FKBP11, ADAMTS4, PCSK6, HIGD2A, PHAX, GIPC1, COPS9, SLC16A1, THBS1, PLP1, CENPN, ADPGK, PCED1A, ARSA, POLR2F, KDELR3, GPS1, PXMP4, RPLP1, MEX3C, NUP37, TMEM38B, SDHD, ADSL, YIPF3, ASF1A, FKBP1A, PSMD10, SLC39A4, CENPX, NUDCD2, NNAT, SEC11C, HDDC2, PEX2, SREK1IP1, ABCG2, TECR, MIMS1, LEAP2, NFS1, AGPAT4, BRINP1, HOXB7, MRPS21, NDUFA13, CTXN1, TPD52L1, RHBDF1, GPX4, SERP1, ACP2, EIF5, TPT1, CPSF1, CTTNBP2, PSMC1, MIIP, SLC38A4, IMP3, EDNRA, XPOT, MRPL34, DYNLL1, ARPC2, YWHAH, MIF, ACSF2, TMEM176A, CLU, IER5, ARF4, NEDD4L, MOSPD3, TXNDC15, CHID1, NXN, B4GALNT4, GATD1, SLC1A5, NARS1, FKBP2, ID3, DDT, ATP6V1G1, PYURF, SLC25A23, PGM1, DOK5, UNC5C, SH3BGRL, RAC2, EEF1E1, SYTL1, SPCS1, PCBP2, BCAT1, MRPL28, FKBP9, TMEM165, TRMT5, VPS16, PLBD1, PSMB3, ACVR2B, NTAN1, PPP1R16A, CNPY4, OST4, CBR1, NDUFS8, SNAPC5, TAF6, KBTBD7, RNASEH2C, METTL21A, TMED10, TMEM200C, HSPA5, ASB8, ACTA2, EIF3G, SNRPA, CNTN3, ERBB2, MYO1B, CDH18, LRRC57, CPVL, EIF3L, DRG2, PSMG4, PTRH2, RND3, LRRC8A, DDX3X, TMED3, LYRM4, TMF1, NAGK, ENTPD6, NDUFB6, ACHE, ATG12, NDUFB7, PGD, ITGAE, COPZ2, ACBD3, NFKB2, MYL9, TMEM132A, YIF1B, CCND3, PABPC4L, SSR1, NUP62, SPTSSA, CSMD1, LRRC4B, TIMM44, GSTO1, TXNDC9, COTL1, PRSS35, ASS1, CADM1, SNX16, SLC25A24, SDK2, MAGT1, CADM2, ARL4C, COL1A2, DCTN3, CACFD1, ACKR4, RIT1, ARID5A, RCC1, MCMBP, SLC16A9, RASSF2, PROCR, PTPRK, SOCS5, KLF7, CBX4, HOXB5, MFSD1, TBCC, SPATS2, SUMO3, ALG2, UQCRB, IL17RC, TMEM69, QPRT, GTF2B, ESD, GFER, EBNA1BP2, MRPL53, STRA6, MAP7D3, PARK7, HELZ2, COL1A1, ARFGAP1, BDH1, ABTB2, SH3BGRL3, PTGER2, IGFBP4, PXMP2, POLR1D, MEN1, CCL4, THOC7, RPS21, CLK3, CALM1, RPS14, GRP, DEK, INPP4B, TCEAL5, DTL, SIX1, MT-ND6, CACYBP, CHMP6, ZC3H11A, THAP11, PTMA, NIP7, MTERF2, PPIB, GPR162, SRD5A1, TRAPPC2L, UNG, PLCE1, STRN4, DNAJB11, CSTB, SLC66A3, VPS29, PDAP1, IL10RB, MAML3, RPAIN, UNC5D, AASDH, TOB1, MYADM, IL27RA, LINGO2, RPS10, NDUFS3, LYPD6B, TYRO3, ANAPC2, KCNQ5, TMEM70, TRUB2, FBLIM1, NIPSNAP1, CD164, TMEM39A, TFG, PTTG1, RAB38, IMPDH1, EIF4A1, FOXP2, MINPP1, GADD45GIP1, CNPY2, IL1RAPL1, MUL1, ZIC1, KCND2, DUSP3, IRF4, REXO4, FAM229B, VTI1B, TRA2B, TRAF7, RUNX2, ARFIP2, VCPKMT, NARF, TMSB4X, MAMSTR, BYSL, DDX41, MIER2, HMGB2, PTRHD1, SAR1A, PRMT6, NID1, CTNNBIP1, DBT, TCN2, NDN, COMMD3, ROGDI, LIX1, HOXB3, EEF1AKMT1, ACADM, NUDT11, PGP, IGFBP2, RPRM, NKAIN3, ATP1B2, GNAS, EXTL2, KCNB2, TUBGCP4, NEBL, DHCR7, HACD1, TMEM223, AK4, PCDH15, PDCD4, RGS3, VLDLR, SKIC2, ATG9A, DNAJC4, SMIM3, NLE1, RRM2, EIF5B, EEF2KMT, SYNC, NME2, SULF2, JMJD6, POLR1E, DMAP1, CCDC184, THBD, NFYB, PHKG2, KAZN, RASL11B, ASB9, PAPPA2, HS6ST2, POLR2K, RELN, PPIC, ARL6IP6, FAM133B, YIPF1, CDH23, TIMM10B, ATF4, GLT8D1, HOXC5, RNF207, RPGRIP1, LPAR2, RPL7, GNL2, RPP40, MED9, MLLT11, PEAR1, THY1, ALDH1L2, CHN1, KERA, FBXL12, CHD1L, CPXM1, SACM1L, PRELID3B, FHL3, NFE2L1, PYGB, CPB1, CLCN5, AMPH, DALRD3, DICER1, STYXL1, AMD1, LAMB1, TGFBI, MAPKAPK3, SPATA2, DYRK2, RPSA, KIF26B, THTPA, P4HA2, CORO1B, RBBP5, RFC1, RPS12, PRPF19, ROBO3, CNBP, VEGFA, PRKCSH, NBEAL1, NLGN1, PFKM, ACADVL, ACTN1, BIRC5, MLLT3, IL1RAPL2, BCAS2, CREB3L1, ACTR1A, TOMM5, ING2, COL14A1, TEX30, VWCE, SEMA3A, ECI2, FADS1, NF2, ASGR1, ELOC, FUNDC2, LIG1, GEMIN6, ARHGAP29, ADGRV1, SLC39A1, AK1, DUSP5, NSF, NKAIN4, SIGMAR1, NOL8, EIF4G1, SPOCK3, ABCE1, TFPT, FIS1, TMEM134, ALAS1, RPS6KB2, TMEM41A, PLCB1, NR2F1, CUX1, ADAMTS17, SPATS2L, TOR1AIP2, RSPO1, CENPA, VCF1, SERPINE2, PEBP1, ELMO2, CTU2, KARS1, FABP7, NDUFA8, GALNTL6, RPL12, PDHX, PLXDC2, MNS1, TFPI2, EGR3, EMC10, VIPAS39, RAB3B, DCPH1, CFL2, TPST2, FBXL7, TPD52L2, ADGRB3, RRBP1, SLC38A1, KPNA2, ELK3, GABRE, MAD2L1, DDX56, RUSC1, GINS2, SLC35C1, PIGX, MGAT2, MSX2, CDV3, GNA11, UBLCP1, OLFM2, FAM107B, MPG, VCAM1, JAM3, NKD1, LSM3, SRP14, GABPB1, DHRS3, SPARC, RRP1, PLAT, EBPL, NHS, MRPL49, FKBP7, MTHFD2, FEM1C, RPS27A, EIF2D, DCUN1D3, RELA, CDC23, MRPL57, RNASEH2A, BDNF, HOXC9, ZC2HC1A, BCHE, SEPHS2, FXN, MYL6, EEIG2, RPIA, MAGI1, PA2G4, RSPO3, MRPL36, RBM10, NPR3, P4HB, WBP1, ARAP1, DGKZ, B4GALT7, GCAT, BMS1, CCT2, TENM2, CHMP1A, RNF212, MPDU1, MCM3, SRPRB, ROMO1, POMGNT2, FAM107A, NAALADL1, RPL26, WTAP, HINT2, B4GAT1, SNX17, DNAJB4, SYNGAP1, FAAP20, PTGES3, KIRREL3, ADGRB2, RGL2, HADHA, CRMP1, NUFIP2, FXR1, GNG10, NCALD, LMAN2L, FAM43A, GALE, SRR, MMD, NSMCE1, HSPA8, RPS27L, ELAC2, NAGA, ATG101, INPPL1, SELENOH, VANGL2, EGFL7, TAF11, BTF3L4, CSRP1, BNIP3, HDDC3, RAB3A, ZFHX3, EFNB2, ORC6, BTF3, REC8, SGSM3, HDLBP, SARS2, ARMC6, DOLK, HRH1, EMC8, RWDD1, CD63, ANXA3, TMEM167B, CEP78, POLR3H, CMBL, VEGFD, GNG11, SOSTDC1, ASNS, SULT1E1, HOXC10, CRAT, RTCA, CDC26, COPS2, FTSJ3, TFB2M, RHBDD3, UBE2D1, AIF1, GSTZ1, TMEM45A, ERBB4, SDK1, PPP1CA, DPH5, RBM14, DCTN2, NYNRIN, INTS6, G6PC3, S100A10, CDK5, TRAPPC4, EPSTI1, IFT22, MRPL44, BAK1, SCN2B, NAXE, ELOF1, STRIP1, DERL2, WARS1, SERTAD1, ABRACL, NEIL2, ZFYVE19, SDHB, AARS1, RPS13, AGPAT1, EFNB3, BRD2, LYSET, ADPRH, LMBR1L, PSMD6, CCNL1, AHSA1, MPI, PTP4A3, ANKRD50, HEMK1, DNAJB9, PUSL1, THOP1, NRG1, CNN1, GDF11, MCL1, GRSF1, BACH2, DUSP11, DDIT4, DBI, PTGR3, NTM, SBSPON, TMEM108, RPUSD3, LSM1, FILIP1, C1QTNF3, TOMM6, PMVK, CASZ1, CNTFR, DPH7, SDF2L1, GCN1, CD83, ELN, KGD4, EEF1D, ID2, CTNNA2, GRIP1

Column: 12915_2025_2390_MOESM31_ESM.xlsx-Aged_vs_Young-Unnamed_1
Genes (549): JUN, DIPK1A, MYADM, MAP3K4, SSH2, NFE2L1, SMIM14, CRYAB, SKIL, QPCT, LARP6, GNGT1, PTPN12, ADCY2, MBNL1, PURA, PLXDC1, SLC3A2, CAPN2, CDH23, BIRC3, XYLT1, AGTR1, PLA2G7, PLXNC1, SHOX2, BACH1, IL13RA1, TNFAIP6, NKD1, TOR1AIP1, INPP4B, CYRIA, C1QTNF1, LAP3, OGT, CPT2, C1GALT1, ANKRD50, MIMS2, HRH1, PLTP, LAMA2, ARHGAP6, NAALAD2, BHLHE40, HSPH1, IER5, MBNL2, RASA3, MAML2, LRRFIP1, GPNMB, SF3B1, TNFAIP3, CREG1, RIPK2, ENPP1, MAP1A, ZBTB7A, ECM2, FBXL17, TENT5C, ACSL4, ETS2, AUH, CCSER2, COXFA4L2, IL6ST, SEMA3E, SERINC1, CALML4, LTBP1, NCEH1, TFPI2, PECAM1, PMAIP1, ARHGEF3, GOLIM4, CFH, ZFP36L2, MYLIP, LMNA, CEBPG, MAPK6, GPS1, IRF2BP2, KLF6, PPARGC1A, RIOK3, CCDC47, VWA8, SLC22A5, SAT1, NFE2L2, LRRFIP2, ARHGAP10, LGALS8, ARRDC2, ERLEC1, PLAUR, ASB4, BTG3, MAGI2, DEK, SOCS3, PLEC, SLC16A7, ELL2, ITGBL1, TNFSF10, ID2, GABARAPL1, KLHL21, TSC22D3, SGMS2, KDSR, ASNS, PPL, GPX1, DCN, SLC9A4, NFKB1, LRRC43, MX1, GBE1, ANKRD12, THRB, CLK1, CAVIN1, LHFPL6, NFIL3, KREMEN1, METRNL, RNF19A, P3H3, FOLR2, SLC29A1, DST, IFI30, GATM, LRP12, PLAC9, CEBPD, HIVEP2, LAMP2, STT3B, TRIB1, SGCA, TNFAIP2, IL6, CD83, MANSC1, ZHX3, SGCG, ATOH7, TSC22D2, TM4SF1, WWTR1, TMOD3, SBNO2, IQGAP1, UBE2D3, ABI3BP, TMBIM1, NFIC, AQP1, SCPEP1, FGFR2, TRIB3, NKAIN2, PIK3R1, TENT5A, PNPO, PSAP, MFAP4, CYBRD1, ACAP2, MVP, PDE4B, AFDN, MIA3, IQGAP2, SPARC, SDC2, CSMD1, USP25, SHMT2, NT5E, MYO1D, VEGFA, SWAP70, RNASE4, CGNL1, MED16, CD44, CAV2, HTRA4, CALCOCO2, PTPRG, RETREG1, NXPH4, SLMAP, SIRPA, LRRK1, MYOF, EHD4, DMXL1, OSR1, SYNE1, LRPAP1, IRF1, CST3, COL6A2, PLCD3, CRISPLD2, RGCC, ISM1, OXCT1, RARRES1, RFX2, IGFBP7, FMO2, USP53, P4HA1, WDFY3, COL23A1, SMYD4, ZNF706, ATOSA, MITF, ANKRD11, AEBP1, TNIP1, DNAJC3, CD5L, SDC4, TMEM47, FOXO3, CREB3L1, PTGES, AHCYL2, EMP1, DDIT4, UTRN, ST3GAL4, CHID1, TXNIP, S1PR1, DPYD, PKD1, TRIP10, EFEMP1, RBL2, SOD2, SSPN, EEIG2, CRHR1, C1S, SEMA3B, PTGFR, FKBP5, ERP44, EPM2A, CFD, NRP1, UGDH, TAGLN2, CYS1, HSPA1L, ZBTB16, BIN1, SLC44A2, SQOR, PDE1A, LEPR, MACF1, QKI, CHAC1, CCPG1, RAPH1, CFLAR, FGR, SESN1, MGP, PLAU, HLF, PAPPA, CD109, RAB1A, LAMA3, ANXA1, ARHGAP24, SNX7, F2R, SFXN5, MBD2, ANXA4, COL14A1, PTGFRN, ZNF654, LVRN, GFPT2, C1QTNF7, UBE3D, FRMD4B, C1R, WDR44, TIAM2, KERA, SQSTM1, SRPRA, CSRP2, TNXB, PRNP, ANG, RORA, TLE4, WASHC4, PKP4, COPZ2, PDPN, COL6A3, PPTC7, AFAP1L2, ACAD11, ANKFN1, ANXA5, STK35, SLC44A1, CCL2, PCGF5, YBX3, SLC38A2, DLG2, GASK1A, PROS1, CCDC152, HSPB1, DAAM2, FKBP4, GOLGA5, NDNF, CREBRF, OTUD1, STK38, CARMIL1, IFI6, IFNGR2, ARRDC3, DENND4A, JDP2, ATP8B2, PAM, PEBP4, SEC62, PTGS2, NAMPT, TRAF3IP2, ATXN1, DPYSL2, PDCD4, PTGES3, MYO6, SPON1, MAOA, PPP3R1, TRIM47, B3GNT2, GPHN, RNF19B, PPFIBP1, PTGER4, STX11, AHNAK, JAK2, PDE4D, SYNE3, OSBPL9, CHST7, LPL, OSBPL5, REEP3, RPIA, ZBTB20, CHN1, ACKR4, FKBP11, FNBP1, SYBU, YPEL3, PTEN, ABCA6, CCDC170, SELENOP, PSAT1, ISG15, MACO1, SESTD1, DPEP1, OAT, CD302, NFATC2, ZHX1, FAM13A, ADAM9, GRID2, GPR108, SSTR3, CACNA2D1, PHLDB1, NIBAN1, DDRGK1, ARHGAP21, ZSWIM5, RAB23, ITM2B, ZHX2, CXCL13, HTRA1, COL6A5, CINP, NAB1, SAMD4A, GLS, PLCB4, CHL1, MPC1, ARFGAP3, F13A1, SERPINE1, KLHL24, CPNE8, MCOLN2, UBE2E2, CAST, SLC19A2, DECR1, CLSTN2, ZNF385D, JMJD1C, OLFML2B, XG, TTC7A, TMED2, NPC1, ITGA5, GALNT15, ABCA1, B2M, SLC39A14, FAM180A, FSTL3, SERINC3, PRELP, CD151, BDKRB2, TOP3A, EML1, C3, GABARAPL2, MCFD2, ACKR3, CACNA1E, HSD11B1, YPEL5, JAK1, PCOLCE2, EXOC6B, OMD, LITAF, LATS2, CYP7A1, SBDS, GINM1, PCNX1, CNTNAP5, BAZ1A, CTNNA3, SLC35F4, SNED1, IKBIP, AGT, KAT2B, SPSB1, LOXL4, PRDX4, MAPRE2, LGALS3, PCMTD1, SETD7, RGN, ANTXR2, STK10, TCEA3, LONRF3, STARD13, IL6R, KLF4, MAFF, CD2AP, FRMD3, FGL2, PCDH9, JAG1, ZBTB4, MEDAG, CPXM1, PODN, TCTN2, GNG11, SPTAN1, THBD, MAP3K8, MAP1LC3B, SNX33, CCDC80, SIK1, LAMC3, GOLGA4, DPP4, LY96, PPIC, STAU2, FABP4, STAT3, CAGE1, MYO1B, STK17A, TMEM52, NFKBIZ, EIF4EBP3, CALD1, SYNJ2, BLTP3B, SNX29, FAM111A, DBNDD2, ACVR2A, RER1, F2RL2, OPTN, ERRFI1, OS9, WDR36, ALK, ARCN1, HERC6, RGS16
